Paper: PMC8551037
Source: Rummagene, which extracts columns of genes from supplementary tables. Genes are given as human symbols even where the study used another organism, and not in the table's order.

Column: v1.xml-Table_1-Molecular_target
Genes (5): CD19, CD274, CTLA4, ERBB2, VEGFA
